Paper: PMC9822106 (part 34 of 178)
Source: Rummagene, which extracts columns of genes from supplementary tables. Genes are given as human symbols even where the study used another organism, and not in the table's order.

Column: pcbi.1010761.s009.xlsx-Endo_GEMs-V3712
Genes (25): SLC39A9, ETS2, ZNF277, LLGL2, APBB1, OSBPL10, SMPDL3A, IL23A, UGDH, CBR4, ZNF678, APOBEC3F, SLC23A2, RB1, APPL1, IP6K1, COL6A2, EMILIN1, KDM3B, RPRD1A, EXOC2, PRKCA, MGST2, CLEC2D, SNX29

Column: pcbi.1010761.s009.xlsx-Endo_GEMs-V3713
Genes (23): GIGYF1, H6PD, FST, ALG6, MX1, RIF1, ZNF75A, TPK1, ARHGEF26, PATL1, PDE9A, EDEM1, ATG2B, BNIP3L, CRYAB, ERN1, KDM5C, MAN2A1, NDST2, DAGLB, ARFGEF1, PRPS1, SNX29

Column: pcbi.1010761.s009.xlsx-Endo_GEMs-V3714
Genes (29): MYO6, DYRK2, KCTD20, TRAK2, ZNF7, LRIF1, DPY19L3, IL4I1, ZNF8, TOB1, SELE, IRF2BP2, PLEKHF2, CHST2, ZNF683, GNB4, GRHL1, KIF2A, ZFP14, OTUD1, NECTIN2, ZBTB43, TRIM8, SOX9, CPNE5, C2CD2L, KRT75, STRN4, OTUD3

Column: pcbi.1010761.s009.xlsx-Endo_GEMs-V3715
Genes (23): ZNF274, FBXO11, SNX14, NBPF20, RAB2B, ZFYVE16, DHRS3, MXRA8, LAMP3, ZBED5, SLC71A2, ACER3, CUL5, OVOL1, MRE11, NR4A2, SLC25A42, APBB1, FIZ1, INTS1, BAG5, RASGRP3, INPP5B

Column: pcbi.1010761.s009.xlsx-Endo_GEMs-V3716
Genes (23): METTL22, CXCL12, CHML, ADAMTS9, AOPEP, RHBDD1, PCNA, ZNF200, OSTM1, ETV1, ARID3B, MAP3K14, CDH5, ZNF589, CCDC102B, GDF15, TAB3, SOS2, RBM34, ARHGAP27, CLMB, ECHDC2, HELQ

Column: pcbi.1010761.s009.xlsx-Endo_GEMs-V3717
Genes (26): SETD7, CAMK1, SYS1, PROCA1, KLF7, PDS5A, INTS1, PPOX, PGM2L1, CCDC3, NUDT7, MICA, SLC10A7, SEL1L, RERE, SLC38A9, KLHL20, MARCKSL1, EAF2, KICS2, FBXL3, SIRAL2, ZDHHC18, SMAD5, SPHK1, COG2

Column: pcbi.1010761.s009.xlsx-Endo_GEMs-V3718
Genes (27): SLC9A8, ELAPOR1, CSF1R, PHKG2, ZMIZ1, ZNF236, MRTFB, TLK1, MFAP2, MIA3, ZNF419, MFHAS1, ABR, MBD5, RENBP, ZBTB22, RNF44, PLEKHN1, PRF1, FAM13A, CCL7, NBEAL2, SLC16A11, PTPN9, SLC25A26, BMAL1, SNX30

Column: pcbi.1010761.s009.xlsx-Endo_GEMs-V3719
Genes (23): TAF3, RANBP6, HASPIN, C1GALT1, ACADSB, HCAR2, EMSY, PEX6, RP9, RAB27A, IFIT2, KIAA2013, HNRNPUL2, PPM1A, PCIF1, STAT5B, HBEGF, NIBAN2, HPSE, ERMP1, DXO, L3MBTL3, CEBPB

Column: pcbi.1010761.s009.xlsx-Endo_GEMs-V3720
Genes (24): SGMS1, MMD, COQ7, MAOB, TNRC6A, ADA2, ZNF37A, APOBEC3D, APAF1, ANKRD28, ANKRD44, SLK, INAFM2, ZNF552, RBP1, PRKAA1, RGS2, TENT5A, ZNRF2, ST6GALNAC3, DENND5A, KIF13A, PGPEP1, FMNL3

Column: pcbi.1010761.s009.xlsx-Endo_GEMs-V3721
Genes (26): ZNF25, PPP1R10, AP5Z1, ZNF484, ABHD13, ESCO1, MLLT3, ZNF76, CDH5, KIAA0930, ENPP4, EEF1G, AGAP6, CLCN7, CDHR3, MX1, NFKBIB, CEP162, PMP22, DSTYK, PDP1, VPS39, CDK11B, MEX3C, HERC5, PLA2G6

Column: pcbi.1010761.s009.xlsx-Endo_GEMs-V3722
Genes (27): CLEC4A, CH25H, ZNF91, ETV2, ENDOV, ITFG1, DHX58, ARMCX5, MAFK, ST6GALNAC3, SOS2, DCUN1D1, BBS9, BROX, HDAC4, TUBB2B, CLEC16A, ZNF320, CFL2, RAB3GAP2, DPYD, HHAT, BANK1, STS, CRLF3, ZNF467, RERE

Column: pcbi.1010761.s009.xlsx-Endo_GEMs-V3723
Genes (26): WDR11, KCNE4, ECE1, NBPF15, ADGRL2, KDM2B, ACSS1, GNG2, POFUT2, ZNF641, FAM53B, LRRC69, DUOX1, DHX58, ANO9, ZNF778, ZNF836, TBKBP1, YTHDF1, GPAT4, AGL, CLN8, PHAF1, FOXK1, TMCO6, LTB

Column: pcbi.1010761.s009.xlsx-Endo_GEMs-V3724
Genes (25): RYBP, ZNF808, ATG16L1, ANKS3, DNAJC10, ING3, CCDC97, ETFBKMT, NBPF20, IST1, XRCC4, SUSD6, EGR2, BEX4, PROB1, SPTBN1, MAN2B1, DUSP4, SCN3B, AMN1, SLC23A2, MIOS, SPRY1, VCPKMT, APOBEC3F

Column: pcbi.1010761.s009.xlsx-Endo_GEMs-V3725
Genes (23): ICAM1, TBC1D15, ZNF682, RIC1, ENPEP, HSPH1, NOD2, MFGE8, PHF21A, FEM1A, CCNYL1, EMSY, DNAJC5, CNPPD1, TGFBR3, RNF220, PHKB, BRCC3, HSPG2, JADE1, ZBTB38, WDTC1, XPO7

Column: pcbi.1010761.s009.xlsx-Endo_GEMs-V3726
Genes (27): BAG3, TMEM176A, FBF1, LRRC8B, RBM47, ARRDC2, ZCCHC10, PUS7L, BTN3A1, ZMYND11, ENTPD1, SPOP, BLTP2, SH2D3A, GALNT1, ATP10A, NCOA2, OBI1, NCOA7, RNPC3, NAF1, PDP2, ITGA2, ECHDC2, IPO8, UBA1, SLX4

Column: pcbi.1010761.s009.xlsx-Endo_GEMs-V3727
Genes (26): C18orf32, VMAC, GMPR, ESF1, PXDN, TMEM106A, RGS16, IER5, EML4, HAUS3, PRKCE, NNT, GNB5, ARHGAP11B, CDC20, IFFO1, SERPINB4, FRS3, SVIL, PDK1, BPGM, SERTAD2, NUAK1, BCDIN3D, CASP2, MSC

Column: pcbi.1010761.s009.xlsx-Endo_GEMs-V3728
Genes (27): TIAM1, PIAS2, ZNF865, PDGFD, PM20D2, VPS36, DNAAF2, IL1R1, MED16, RCOR3, CRABP2, ZNF808, AP5M1, TRANK1, RBM14, COQ10A, COX7A1, ZKSCAN8, AHI1, DCAF16, SNAPC4, TNKS2, KAT2B, ESF1, F2RL3, DHX8, EID3

Column: pcbi.1010761.s009.xlsx-Endo_GEMs-V3729
Genes (24): ZFP30, ULK2, UBA7, CYB561D2, EPC2, PPP3CB, DNAAF2, HIRA, INPP4A, MYC, ITPR2, MTMR4, LGALS8, ZSCAN18, OXNAD1, CUX1, DUSP2, SNX10, SMPD1, METTL8, C1orf56, LYRM7, PRR4, TRIM46

Column: pcbi.1010761.s009.xlsx-Endo_GEMs-V3730
Genes (26): SRGAP2, ADA2, RFNG, RANBP2, FGD4, TMEM65, ANO9, MAPK11, MCPH1, AP5Z1, SGPP1, DTNBP1, FLT1, PLPP5, TP53INP1, HBA1, TMEM273, C10orf95, SKI, USP20, KIAA1143, TRPV2, TCEANC2, SWAP70, CARF, GABPA

Column: pcbi.1010761.s009.xlsx-Endo_GEMs-V3731
Genes (23): GPATCH1, EPG5, CACUL1, VPS26B, BPGM, BST1, TDP1, LIPT2, ADAMTS6, KLF8, SNRK, SELENOM, SH3YL1, STX1A, RBM15, TOB2, SYNJ2BP, RMDN2, MTO1, STAG1, PCYT2, PDS5B, PRKAR2A

Column: pcbi.1010761.s009.xlsx-Endo_GEMs-V3732
Genes (29): AP4E1, CBLL1, TLR8, SORBS2, ZNF384, IRAG2, DEPDC5, FNDC3A, TEP1, DMAC2L, TMSB15B, GRN, SLC4A8, ZNF830, ANKAR, FLT1, ALG11, CEP250, ZFAND4, RBM34, RPS6KA3, FBXO34, PRDM8, GNGT2, RBM33, GMPR, SAMD4A, FBXO28, EMILIN1

Column: pcbi.1010761.s009.xlsx-Endo_GEMs-V3733
Genes (28): SP1, DENND10, APOL2, FNDC3B, TNFRSF13C, SLC37A3, IFITM1, ARMCX4, CNOT4, FBXO46, SMC1A, FBXW11, ASXL2, GLMN, NAF1, B3GALT4, LTN1, TCAP, SIRT1, ARHGEF2, HAVCR2, CAPN7, LDLRAP1, MAP3K8, ZG16B, RIPK3, RNF44, FKRP

Column: pcbi.1010761.s009.xlsx-Endo_GEMs-V3734
Genes (27): RALGDS, TMEM192, TMED8, ZBTB26, AKR1C3, ANKRD37, KAT2B, SMPD1, GATAD2A, PECR, BANP, SCN1B, ZBTB44, ZDHHC6, TLE4, ZNRF1, NPHP3, NQO1, RREB1, ENPEP, ORAI2, MEF2C, ALPK1, PDE6B, ARHGEF3, SYNE3, ZNF597

Column: pcbi.1010761.s009.xlsx-Endo_GEMs-V3735
Genes (26): SGSM3, SYNPO, CYB5D1, NHSL2, INPP5K, ADAM19, MPP1, LOXL2, UGGT1, F3, CRISPLD2, GTF3C1, SEPSECS, RCOR1, DOCK9, PRKACB, SLC43A1, IGFLR1, FSAF1, ATG14, PCGF3, ACOT7, NCOA7, PRKACA, RNF44, NPIPA1

Column: pcbi.1010761.s009.xlsx-Endo_GEMs-V3736
Genes (26): DXO, SLC37A3, ANKRD36, DUSP10, HSD17B7, MFAP2, ZNF721, DMXL1, SH2B1, MMD, JAK2, TRAF1, MEST, ZNF528, PTGR3, PTGS2, TARBP1, BORCS6, OGG1, METTL17, FBLN7, NPIPB4, DNASE1, LRRC32, CD226, GNB5

Column: pcbi.1010761.s009.xlsx-Endo_GEMs-V3737
Genes (27): SLC25A20, FRMD8, GLUL, METTL4, NSG1, ST3GAL2, NR4A2, RNF41, HINFP, PEX6, URGCP, ABHD3, CBR4, PECAM1, KLHL24, SF3A1, ZNF765, MAP3K5, CDC14A, ZNF350, TBCD, ADGRG3, CNEP1R1, ITPRIPL1, ZNF124, CASD1, FBXW8

Column: pcbi.1010761.s009.xlsx-Endo_GEMs-V3738
Genes (28): MAFF, GOLGA4, HBA2, ETNK1, CAMTA2, MTG1, KCNMB3, NACC2, HACE1, SLC16A4, ASNS, ARL11, PUS7L, MLLT10, OAF, TRMT1, PRKCH, RNF216, ZSWIM1, CALCRL, RANBP10, DSE, KCNMA1, ABCB7, HELLS, B4GALT1, ZNF559, STX1A

Column: pcbi.1010761.s009.xlsx-Endo_GEMs-V3739
Genes (26): KIF13B, SGMS2, CTBP1, PELI1, ADAMTS9, ZNF626, IFI27, PDE4D, SNTB2, RBM48, FXYD1, SELENOP, ZSCAN26, HPSE, HSP90AA1, DDHD2, KRABD2, SUPV3L1, UFL1, SYNM, TRIM33, RNF103, RAB33B, USP21, EPB41L3, SBNO1

Column: pcbi.1010761.s009.xlsx-Endo_GEMs-V3740
Genes (25): XPO4, SLC39A10, ENPP2, ARMC7, TRAPPC10, MTF1, TK1, SETD1B, TECPR1, HYCC2, FCGR2A, NLK, SNAI2, NACC2, MTMR12, CMTM4, CTSO, ROBO4, RND3, NECAP1, OAS2, LYRM7, EP300, PTPRN2, SERINC2

Column: pcbi.1010761.s009.xlsx-Endo_GEMs-V3741
Genes (24): RC3H2, MTERF1, PAK1, STK36, SMAD4, GASK1B, VPS13B, STIM2, ZFR, TACSTD2, SLC27A3, SDCBP2, ZNF570, S100A14, EPB41, TRIQK, SBF1, TNC, CNOT8, ID1, BORCS6, PMAIP1, ANXA3, JOSD1

Column: pcbi.1010761.s009.xlsx-Endo_GEMs-V3742
Genes (28): CSGALNACT2, PIK3CB, ATAD2B, ARSB, SSH1, PLCE1, MAP1B, AGO1, NUFIP2, MCPH1, CCDC18, IL1R1, FOXJ3, FBXL20, UFL1, AMDHD2, SYNM, ANAPC1, SPON2, KHDC4, HELLS, ALG13, USP12, PTCH2, APOL1, LCORL, PID1, RBM10

Column: pcbi.1010761.s009.xlsx-Endo_GEMs-V3743
Genes (26): C2orf76, STRN4, ZNF419, GZF1, EDNRB, SNX27, PLOD2, CD200, GOLGA8A, GASK1B, SOCS7, LRRC32, C1QTNF3, ZNF48, TRAF5, MT1M, CHRNE, SATB1, HUS1B, NPW, CHMP7, DMAC2L, STK32C, TNRC6C, ABCB10, RERE

Column: pcbi.1010761.s009.xlsx-Endo_GEMs-V3744
Genes (23): FAM174B, DUSP4, FUOM, SLAMF1, LAYN, DPY19L3, HAGHL, ZNF587, CMTM8, LAMB1, VPS33B, KLF4, VPS18, ADAMTS9, HDIP1, SEPSECS, CLEC5A, TAPT1, TGFB3, STX12, ATG16L2, LCN2, GMEB1

Column: pcbi.1010761.s009.xlsx-Endo_GEMs-V3745
Genes (27): KAT8, PGM2L1, BLTP3A, CAMK2D, RASGEF1B, UBE2C, DCAF1, FKBP11, SGF29, BTBD7, FAM228B, CBFA2T2, PROSER1, CDK11A, MOSPD2, TXNDC11, LAMA4, ZEB2, TPCN1, ZNF562, LILRB4, DEPDC5, GJA1, PIM2, THAP2, RINL, XAB2

Column: pcbi.1010761.s009.xlsx-Endo_GEMs-V3746
Genes (23): CARF, BCAM, MAPDA, GPR162, SEMA3A, CAMKK2, GRN, PHC2, FAM193B, TTC39B, POLI, TBL1X, ABCA2, UACA, TOGARAM2, PECR, CXXC5, TIRAP, C21orf91, MCRIP2, PIK3R1, HPGD, IL1R1

Column: pcbi.1010761.s009.xlsx-Endo_GEMs-V3747
Genes (24): KRT7, CNOT11, RDH13, RASSF2, ZNF626, PMAIP1, MAFK, FANCB, SCAF4, CCDC159, MYL9, ZNF419, RPS6KB1, JHY, CXCL16, FBXO48, CTSB, IRF2BP2, CMC1, CPSF7, NT5C2, GPRASP1, SEC23A, TP53I11

Column: pcbi.1010761.s009.xlsx-Endo_GEMs-V3748
Genes (24): TYMS, INHBA, AFAP1L2, TTBK2, TNFRSF21, ATG16L1, STX1A, DUSP6, KLHL24, GAB3, ARAP1, H2BC15, RXRA, C5orf63, NUDT16, SNN, SPIN4, HIF1AN, TRIM25, PECAM1, SEL1L, PLEKHA1, ZNG1E, C12orf76

Column: pcbi.1010761.s009.xlsx-Endo_GEMs-V3749
Genes (23): SETD1B, HSPB8, EVI5L, PUS10, CAPN10, SLC35E1, PTPN9, NAF1, BBC3, OAF, LRRC8D, FYCO1, SCN3B, SEC24B, C11orf71, SH2B3, CEP170, PLXND1, PCNX4, ZXDA, RGS14, USP7, PNP

Column: pcbi.1010761.s009.xlsx-Endo_GEMs-V3750
Genes (27): PRKAA1, ZBTB33, ZNF726, SYP, RPS3A, TGFBR3, TUBA1C, NUAK2, FAM24B, PROCA1, NAIF1, SDE2, PLCG2, SLC25A38, ZBTB2, SCAI, BLVRB, RGS1, CLN8, RAB3D, ENG, ZNF37A, COL5A3, APLNR, TMEM209, COG8, BNIP3L

Column: pcbi.1010761.s009.xlsx-Endo_GEMs-V3751
Genes (27): CPE, RPP21, H4C5, ITGA2, CDK5RAP1, RPS6KC1, TMEM245, CYB5D2, UCHL1, LRIG1, MOAP1, GSPT2, NLRX1, ETV2, TBC1D25, MAGEE1, ZNF429, CCDC50, KCNMA1, MIEF1, ZNF345, PLK2, SLC17A5, TYW5, LOXL2, TNFRSF9, ANKRA2

Column: pcbi.1010761.s009.xlsx-Endo_GEMs-V3752
Genes (28): CAVIN2, LDB2, DEPP1, MFAP5, CABIN1, FZD3, SZT2, RANGRF, ANKDD1A, LMNA, IFNG, FRAT1, UBOX5, FADS3, FOSB, KBTBD7, RAPGEF2, HYPK, ENTPD1, FAM167B, ZBTB35, NRDE2, XAB2, BLVRB, SKI, ZNF142, PITPNM2, PNPT1

Column: pcbi.1010761.s009.xlsx-Endo_GEMs-V3753
Genes (26): ETFDH, BRD3, MLLT6, AK5, LIMK1, ZNF551, FXYD2, ALDH1A3, MDM2, BANK1, HUS1B, ZNF266, TOX2, EXOSC6, FICD, PCID2, IGFBP2, GNG11, TDRD3, CRADD, GOLM2, ZNF493, DUS2, TCF7, KYNU, MMGT1

Column: pcbi.1010761.s009.xlsx-Endo_GEMs-V3754
Genes (22): CPEB4, MACIR, APH1B, WDR76, CMTR1, RAD17, GPANK1, VCPKMT, MOSPD2, XBP1, SPOPL, CXCR6, RSAD2, TRIB2, IL24, ZNF512, TET2, VWA1, DGKA, PGAP3, PIGM, NPC2

Column: pcbi.1010761.s009.xlsx-Endo_GEMs-V3755
Genes (23): ZNF43, TRMT13, RIN3, PTGS2, FBXL20, ZNF362, KDM4B, ZNF74, BGN, RANBP6, SPRY1, STIM2, THUMPD1, APOBEC3G, ZNF606, MAFK, SAMD8, CP, LGALS3BP, DLG1, PPM1D, ARHGAP26, MTFP1

Column: pcbi.1010761.s009.xlsx-Endo_GEMs-V3756
Genes (27): RRAD, AGAP4, RNASE1, ATG2A, MKLN1, ZFP62, WDR73, MAN2C1, ARL14EP, KRT6C, BICRAL, ETV1, PWWP2A, PLAGL1, STAU2, SCO2, KLHL15, SRRT, ANGEL2, SLC38A12, WDR11, CRY1, ATP9B, PIEZO1, FBXO46, CHST2, ZNF12

Column: pcbi.1010761.s009.xlsx-Endo_GEMs-V3757
Genes (28): ITPR1, MYD88, RRAGB, TSLIG2, CHM, MNT, LRP2BP, YTHDF3, DCAKD, ORAI2, ZC3H12A, STN1, BTN2A1, IFT38, PACS1, ZNF414, KCTD2, ASNS, ANKHD1, PHLDA2, IL13RA1, MSH3, PHF7, WDR59, USP35, ATR, KLC1, PDK4

Column: pcbi.1010761.s009.xlsx-Endo_GEMs-V3758
Genes (27): SLC7A6, N4BP3, PDGFRB, GPM6B, USP4, MLYCD, SOX17, PRR14, SCX, ZNF275, MBOAT7, GAB3, PTMA, GATD3, CGAS, ZNF790, CES2, CUL4B, E2F5, GSTM3, ANXA3, LZTR1, CLASP2, SYNC, ATG2B, RIF1, GAPVD1

Column: pcbi.1010761.s009.xlsx-Endo_GEMs-V3759
Genes (27): ZHX2, FGL2, CUL4B, IGFBP7, USP49, MFAP2, ZNF529, IFI30, RBM48, ANKDD1A, SF3A2, RDH5, MMRN1, RAP1GDS1, CAPS, MRPL10, KLHL9, STARD9, KLRC2, MTMR6, SCYL2, H1-2, HSPBAP1, MYL5, FST, TOB1, PLAUR

Column: pcbi.1010761.s009.xlsx-Endo_GEMs-V3760
Genes (27): WDR73, KCTD7, CLK4, HSPBAP1, ACAT1, RFXAP, RDH13, MTHFR, RAPGEF2, ADGRF5, NEK9, TAB2, CREB5, ASNSD1, PAFAH2, PGAP6, ATR, ZNF16, ZBTB10, FKBP11, PCNX4, RIC8B, ZYG11B, ATP8A1, CLEC7A, DRAM1, ZNF37A

Column: pcbi.1010761.s009.xlsx-Endo_GEMs-V3761
Genes (24): NCK2, WDR54, CASC3, RAB11FIP2, BANP, URI1, PRCP, ZNF12, FAM43A, RANBP2, MORC3, CASP2, SNCA, ZMIZ1, TTC13, ANKRD52, SLC2A1, DUOX1, FGD2, PRMT9, SERPINF1, LIPA, KIAA0513, ZNF654

Column: pcbi.1010761.s009.xlsx-Endo_GEMs-V3762
Genes (25): SSBP3, TXNRD1, ACADSB, ZDHHC17, AGAP9, MICAL2, SERTAD3, ZMAT1, TMEM260, SARM1, VCPIP1, ULK3, UAP1, UBQLN2, TMEM204, CNOT9, MFHAS1, ZBTB38, SLC8A1, TOP3B, CUX1, SRCAP, DRAXIN, PCYT1A, RELL2

Column: pcbi.1010761.s009.xlsx-Endo_GEMs-V3763
Genes (24): RNF111, SUGCT, RNF44, SLC25A44, SIRPB2, HYAL2, HYCC2, FMNL3, ZKSCAN3, IL10RA, ZNF345, ERMP1, TMEM143, CCDC3, ZNF689, ZNF783, INPP5K, CDC42EP4, STK38L, CLIP4, MAP3K8, NCK2, KPNA2, ATP13A2

Column: pcbi.1010761.s009.xlsx-Endo_GEMs-V3764
Genes (24): ZDHHC18, PBX2, ABHD5, SRD5A3, ZBTB21, ARMC7, VPS26B, RASA4, ENHO, FBLN5, TNFSF12, USP47, GPX3, BMP2K, LRRC32, TMEM60, CALHM2, DDX39B, MTERF1, ZDHHC17, POFUT4, BLOC1S6, POLR3E, MYO6

Column: pcbi.1010761.s009.xlsx-Endo_GEMs-V3765
Genes (28): DENND3, PPP1R10, CUTC, SIPA1L3, DAGLB, ATF7IP2, PARP4, UTY, PABPC3, KCTD12, METTL8, LAMP5, DOK3, STAT5A, TSHZ2, HOXB4, SYNE1, ITGA1, HIPK3, MAP1LC3B2, ZNF778, PXDN, STX12, SRRT, UHRF2, FSAF1, LIPT2, CCDC159

Column: pcbi.1010761.s009.xlsx-Endo_GEMs-V3766
Genes (24): TBC1D20, DGKH, LIG4, AP1AR, HPS3, ZNF624, BACE2, DUSP5, PDGFB, ZNF33A, AKT2, PSD4, SLC25A53, MARK2, ZNF518B, ZNF605, SDCBP2, TXNIP, METTL4, PXK, LIMA1, TOX, RAP1GDS1, RLF

Column: pcbi.1010761.s009.xlsx-Endo_GEMs-V3767
Genes (26): DISC1, ZNF407, SIGLEC10, ALG11, CTC1, BANP, INTS1, TUBGCP4, DRAM1, CEP120, ZNF12, ZBTB34, FBXO42, CAV2, ERMP1, WDR5B, PARP6, FRY, POU3F1, PROSER1, ADNP2, GIGYF1, ABCD4, ZNF592, LEAP2, ZNF124

Column: pcbi.1010761.s009.xlsx-Endo_GEMs-V3768
Genes (28): YJU2B, PRKAB2, USP28, MON2, CDH13, RNF214, C6orf136, DENND2D, LRIG1, EFNA5, C2orf42, TBC1D15, INAFM2, MDM4, BRICD5, PELI2, RNF216, PHLDA2, METTL17, IRS2, TRIM5, ITGA4, SRGAP2C, ESAM, SLC4A7, S100A9, ASNSD1, RBKS

Column: pcbi.1010761.s009.xlsx-Endo_GEMs-V3769
Genes (26): PDLIM4, D2HGDH, SBSN, ZNF383, HELZ2, CXCL9, RELT, FEZ1, ZNF382, KSR1, SH3TC1, ZDHHC18, PRIMPOL, ZBTB26, VTI1A, RNASE1, TBC1D5, AP4S1, ITFG2, LMOD3, ZNF121, C3, INO80D, MRPS31, NHERF2, ARSB

Column: pcbi.1010761.s009.xlsx-Endo_GEMs-V3770
Genes (27): FBN2, ATF3, EEIG2, NFIB, TIAM1, TSGA10, FYRD1, IP6K1, USP47, PHACTR4, DIP2B, EP300, GSK3B, FABP5, TMEM63A, SDC2, LRRC14, MMS22L, MEX3C, CCDC7, GLT1D1, ZNRF2, EPHX2, OPN3, F3, CBX4, KIAA0930

Column: pcbi.1010761.s009.xlsx-Endo_GEMs-V3771
Genes (23): MSRB1, AKAP8L, ESAM, NEU1, AKAP10, WASHC4, CCND1, HMGCS1, HIP1R, ARHGAP12, ARHGAP26, VPS45, FSTL1, SCYL2, SLPI, NRGN, RAB8B, ADAMTS1, GABARAP, SERPINI1, MXI1, NKAPD1, TTC12

Column: pcbi.1010761.s009.xlsx-Endo_GEMs-V3772
Genes (26): VIM, FOXK1, PRRT2, MAP4K5, COL12A1, FBXO11, PERP, PDGFRB, SLFN12, PTPN12, ZDHHC18, TAF8, ARHGEF40, GOLGB1, SLC35A3, KLRG1, ZBTB20, GALNT7, RNASE1, ZNF775, MIB1, METTL3, CSF1R, TRAPPC14, GNAQ, CCDC57

Column: pcbi.1010761.s009.xlsx-Endo_GEMs-V3773
Genes (25): FNDC3A, FEM1A, ATXN7, CBL, HACD1, ORAI2, KCTD7, IPO8, LOXL1, AP1AR, SGSH, ATP2B1, LYRM7, SPARCL1, KBTBD7, PF4, WDR27, SMCR8, OAS1, ZNF865, CENATAC, HDAC7, PRPS1, SCAI, GPD2

Column: pcbi.1010761.s009.xlsx-Endo_GEMs-V3774
Genes (25): CSTF2T, ZFAND2A, EEF1G, PGAP6, SHTN1, PLXNB2, PTER, XRN1, TAL1, CST3, CCDC186, ZNF180, STK39, DHX37, ZNF778, CXCL1, CCNG2, HVCN1, CPNE8, NKD2, VPS37B, AHCYL2, ASXL2, PNPT1, VNN1

Column: pcbi.1010761.s009.xlsx-Endo_GEMs-V3775
Genes (27): RPS6KA4, ZNF524, MMD, SLC25A36, SPAG9, SLC4A7, RFFL, ZNF280C, SIGLEC7, INPP5F, ATP8A1, RGS14, CD74, TAF1A, WBP1, LBH, HUWE1, WDR44, TMEM204, IDO1, SLC49A3, TNFSF10, LRIG2, PWWP2A, ITPRID2, PHF3, NFATC2

Column: pcbi.1010761.s009.xlsx-Endo_GEMs-V3776
Genes (26): DNAAF2, LRRC58, KIAA0040, HUS1B, ZBTB7B, BRD10, LMO2, CRISPLD2, VMO1, ZNF589, PRRT3, LGALS3, SETD6, MARF1, BTBD7, ACSS1, EIF5A2, ETNK1, SCO2, MTHFSD, CAPG, RGPD5, EGR3, ATG13, WDR27, KCNE3

Column: pcbi.1010761.s009.xlsx-Endo_GEMs-V3777
Genes (24): OCLN, RUNX1, GCA, SHROOM4, SLC38A10, H2BC21, SPOP, LRG1, NBEAL2, STRBP, THAP1, SMPDL3A, LRRC8C, RP9, C3orf62, HSPH1, AMIGO2, ACSS2, HTRA3, LRRC32, GOLGB1, SLC43A1, ARRDC3, ABCA4

Column: pcbi.1010761.s009.xlsx-Endo_GEMs-V3778
Genes (26): PIK3AP1, ZNF587, PPIP5K2, ZNF784, KMT2C, USP49, FBXO38, TMCC1, HELZ, AOPEP, ZNF155, ZNF529, NOCT, LTF, TRPM2, WFDC2, MYO5A, MUC1, CYP3A5, BOLA2B, CUL5, SLC20A1, MEX3C, KLHDC10, POFUT2, TBC1D14

Column: pcbi.1010761.s009.xlsx-Endo_GEMs-V3779
Genes (25): PLPPR2, TRIM11, TRAPPC11, PER1, DPF3, ZNF549, DMTF1, ATG7, EDRF1, CHST15, GPCPD1, TSPYL4, MMP19, MRTFB, TTLL4, BCL2L11, KDM7A, PROB1, ATF1, ERN1, CRY1, KMT2D, ARL8A, PRR12, RBP5

Column: pcbi.1010761.s009.xlsx-Endo_GEMs-V3780
Genes (26): PTPRB, ZNF689, CUL4A, LIG4, ZFP62, CD36, MICAL2, F3, NHERF2, MIIP, SOAT1, SVIL, PLEKHG3, PUS7L, BLTP3B, KCTD18, TRAK2, CYTL1, BLOC1S6, PARP10, POLR2A, BRD9, MNMIP1, MLLT3, LRRC15, EGLN3

Column: pcbi.1010761.s009.xlsx-Endo_GEMs-V3781
Genes (25): RARA, DGLUCY, ABL2, CHKB, DCAF16, PFKFB4, IKZF4, PPP4R3B, GCA, ZC3H4, DPP8, SDC1, CCDC18, PHF12, ABI3BP, TSC22D2, ZNF362, ETV7, CKB, ABI3, NLRC3, BCL2L1, NAP1L5, MED16, SPIB

Column: pcbi.1010761.s009.xlsx-Endo_GEMs-V3782
Genes (24): VAV3, FBXW4, CRLF3, AGAP6, ZNF587, MINDY2, CEPT1, ITM2C, CIDEB, AKT3, GASK1B, SLC35E2B, OTULINL, TCF20, CYP2R1, CNTNAP3B, ZNF274, PCNX4, MON2, DYNLL2, MMP17, COG2, SYK, ZEB2

Column: pcbi.1010761.s009.xlsx-Endo_GEMs-V3783
Genes (25): RBM45, ANKFY1, RNGTT, TSC2, ZNF76, WASHC4, HPS3, SPINT1, EBLN2, PDE4A, EAF1, CATSPERG, SLC17A5, DIABLO, COL18A1, NOP9, ZNF875, KLHL24, ITFG2, GAN, NACC2, MIDEAS, WDR5B, EPCAM, SMPDL3A

Column: pcbi.1010761.s009.xlsx-Endo_GEMs-V3784
Genes (25): RPS3A, MEOX1, GON4L, FAM13B, TM6SF1, CXCL17, PLXNA3, TSPAN5, UBLCP1, DNAJC27, GBP3, CCNT2, PTCH1, ZSWIM8, POMC, ACSS2, KIAA0586, SLC30A4, POFUT2, KRABD5, EPAS1, CYP27A1, PLVAP, STK24, TCAF2

Column: pcbi.1010761.s009.xlsx-Endo_GEMs-V3785
Genes (26): KDM2B, NADK, PFN2, HSPA1L, MTHFSD, CBR4, MRTFB, DPT, KRABD2, STRBP, MAP3K12, UBE2S, GIMAP8, TMEM176A, GABARAPL1, SUSD1, GALNT1, CD34, ZNF865, TVP23C, PBX3, RRAGB, POC1B, AOPEP, ZNF654, MIA2

Column: pcbi.1010761.s009.xlsx-Endo_GEMs-V3786
Genes (24): UBR4, SUPV3L1, TTC38, DXO, STAT2, LRRC32, IKBKB, DCUN1D1, ABHD14A, PWWP2A, PTGR3, DBF4B, MAP3K3, MEMO1, C20orf204, ZNF281, MGRN1, TTC39B, NUDT19, FOXK2, LASP1NB, TBL1X, HIRA, C1QB

Column: pcbi.1010761.s009.xlsx-Endo_GEMs-V3787
Genes (26): CNNM2, CD81, VCPKMT, DLG4, GXYLT1, PXDN, LDB2, VPS8, WDSUB1, SELENOM, KCTD13, C18orf32, ID2, TNRC6C, COXFA4L3, BAG5, PLK2, ST6GAL1, ADAMTS2, GPATCH1, IFI44L, DISC1, NDRG1, TLE4, SDC4, PURA

Column: pcbi.1010761.s009.xlsx-Endo_GEMs-V3788
Genes (23): ELP2, STRN4, SH2B2, B4GALT1, CEP250, BCL9L, FBXL17, HMGCR, SESN3, MIEF1, CYB5R1, EAF1, NUP43, ACSM3, CPNE2, FNDC1, NEU1, OLFML2A, NCALD, XYLT2, SPINT1, ASNSD1, NOMO1

Column: pcbi.1010761.s009.xlsx-Endo_GEMs-V3789
Genes (26): NEK5, NAP1L3, TYMS, AKAP12, IRF7, USF3, AGAP9, TDP1, TM4SF18, ZBTB25, EML2, BRF1, FRMD4B, GLE1, TAGLN, IL11RA, PDE4A, ZNF808, ZNF256, AGO2, CYB5R5, GCC1, RB1, KRT8, FOLR2, LEMD3

Column: pcbi.1010761.s009.xlsx-Endo_GEMs-V3790
Genes (27): APOBEC3D, PSPC1, ADGRG1, ATXN7L2, VRK3, TSPAN4, TRPV2, AGO4, SH2D2A, ADA, CAMK2D, PDLIM3, F5, DHFR2, CXCL2, SLC5A3, DNAH1, LTB4R, FKBP15, SLC9A8, CHST15, ACAP3, CBFA2T3, CYTL1, SMG5, FAP, FES

Column: pcbi.1010761.s009.xlsx-Endo_GEMs-V3791
Genes (27): DPYD, RIT1, FEM1C, LMO2, INPP5F, DBT, EDEM3, APMAP, FYCO1, COL5A2, IQSEC1, DENND1A, CERT1, TXNDC16, FRY, TNKS2, XKR8, DCLRE1C, S100A13, PPP1R21, PRKAA1, CHN1, RGCC, CAPS, ELMOD3, SPON1, KRT7

Column: pcbi.1010761.s009.xlsx-Endo_GEMs-V3792
Genes (29): ASS1, BMPR2, TGFBR3, FAM13A, ZNF319, TLE1, H2BC15, TBC1D24, PHF7, TTC7A, DHX34, CCL5, WIPF2, WDR5B, RAB11FIP2, DENND1A, S100A14, HACD1, DGCR6, ANKMY1, APOL2, RECK, COLEC12, CLCA2, CEP192, BNC2, GOLPH3, SLC25A35, TRIB1

Column: pcbi.1010761.s009.xlsx-Endo_GEMs-V3793
Genes (24): STXBP4, IQSEC1, HSPA1B, FEM1A, TOP2A, ACSS2, BRPF3, LRFN1, ASPHD2, USP18, TLR2, ERO1A, INTS4, ELMO1, ZMYM6, CLN3, GNS, TANGO6, LIMS2, ZNF668, SLC35E2B, ZNF615, AKAP10, STX3

Column: pcbi.1010761.s009.xlsx-Endo_GEMs-V3794
Genes (27): UGCG, ETV2, CDS2, STAT5A, CAPG, ZFAT, FILIP1L, ZNF550, ELF4, SEL1L, ZNF544, SLC35A1, TENT5A, GNG7, RNF169, ABHD3, ATXN7L1, INTS15, PPP6R2, AQR, NELL2, H2BC21, PARP4, PPP1R10, DMXL1, TMF1, RANBP10

Column: pcbi.1010761.s009.xlsx-Endo_GEMs-V3795
Genes (27): ATP11B, RAB3GAP2, HIPK1, SERPINB5, PDGFB, ING1, DIP2A, IQCB1, ITGA9, TSPAN32, SESTD1, RECQL, KIAA1958, CCNT1, ADGRE2, PHAF1, CCDC144A, ZSWIM6, UNC13D, PRICKLE4, ANGEL2, KIAA0040, PCIF1, THAP12, NUDT7, PIAS3, MCRIP2

Column: pcbi.1010761.s009.xlsx-Endo_GEMs-V3796
Genes (24): MEOX1, PSCA, LRRC32, TMEM116, SMAD3, GLUL, AGA, CRADD, RIC8B, PLBD1, MED1, SMIM22, CCDC174, SELE, UXS1, TC2N, FBLN1, GPM6B, FAM228B, SUPT3H, CBR4, RERE, SAP30, ARL4A

Column: pcbi.1010761.s009.xlsx-Endo_GEMs-V3797
Genes (25): WDR54, AP5Z1, CCDC3, EPB41, ANKRD17, PPFIBP1, ELF3, MTM1, IKZF5, WWC3, ABR, GTSF1, VNN1, WIPF2, KBTBD7, NRGN, SLC2A13, HIP1R, HAUS2, STXBP2, MANBA, THEM4, MED26, PCDH1, WDR7

Column: pcbi.1010761.s009.xlsx-Endo_GEMs-V3798
Genes (26): ZNF880, NKAPD1, ZFAND2A, STK36, FBXO34, GATAD2A, LPAR6, TMEM181, NPL, PGGT1B, RFTN1, RCOR3, TACSTD2, ITPRIP, SLF1, FAM53B, MROH1, UBE2W, CBL, FCGR2A, BCLAF3, GRAMD4, IL6, WDR82, EXOC2, GOLGA8B

Column: pcbi.1010761.s009.xlsx-Endo_GEMs-V3799
Genes (26): RNF130, ANKH, BRPF3, FNDC3A, PIEZO1, C1orf174, DDX39B, HEY1, KLF7, BTBD7, MRPL38, SLC25A53, THAP7, CDYL2, SEMA6A, PI4KA, SIPA1L1, ZNF347, PPP1R14A, PRPF3, NID1, PI4KB, ZNF561, RBP1, SYS1, ST8SIA4

Column: pcbi.1010761.s009.xlsx-Endo_GEMs-V3800
Genes (27): SMYD4, MAPRE2, NAP1L5, TAF4, ADM5, ASPSCR1, CCDC30, C11orf96, SMOC2, PCNX2, CHI3L1, F5, ISG20, PAQR3, PEX39, WDR76, CCNG2, HPS4, ZNF16, SBNO2, ZNF525, CCNYL1, DENND3, GABPB2, TRIM73, ANKRD28, MED14

Column: pcbi.1010761.s009.xlsx-Endo_GEMs-V3801
Genes (28): RPS27, ITGA1, SERPINE1, EPB41L3, AMPD2, ABHD5, CLEC4E, MLLT10, PRDM8, NNT, ACOX1, PHF12, CYB5R1, PPP1R35, SS18L1, INTS15, ALDH5A1, KBTBD2, IGFBP2, PPFIA1, ARMCX3, TMX3, EPC2, BBC3, SLC4A7, CFP, NBN, CLDN4

Column: pcbi.1010761.s009.xlsx-Endo_GEMs-V3802
Genes (25): NAF1, LGALS8, FEM1B, CNOT11, LDLR, FAR1, PGAP3, TNKS2, TIMP3, ATF7IP2, ARHGAP35, TNFSF15, GTF3C1, TUBGCP6, ZNF18, OCEL1, APBA2, ATM, SDR39U1, CLDN7, RBM26, ASNS, XPA, SETD1A, NAPB

Column: pcbi.1010761.s009.xlsx-Endo_GEMs-V3803
Genes (26): TMEM135, DENND6B, MTF1, TBC1D10B, PUS7L, MTO1, DNMT3A, IGSF6, CAMK1D, MLH3, CKAP4, RAI14, GABRP, RABL2A, TNFRSF10D, GALNT10, DGKE, PIGG, ZCCHC18, CRTC1, ZNF200, CCDC126, PDZD8, KIF2A, NT5C2, SECTM1

Column: pcbi.1010761.s009.xlsx-Endo_GEMs-V3804
Genes (25): KRT18, VPS50, RASSF7, KRT6A, TPP2, UNK, CYP1B1, RUNX1T1, CDHR3, SMPD1, STXBP2, KLF11, ING5, URI1, RELN, EAF1, FRS3, NCR1, NEU1, ZNF266, RAB21, CEBPD, MICB, CRACR2A, ITGA10

Column: pcbi.1010761.s009.xlsx-Endo_GEMs-V3805
Genes (26): KCTD18, ZNF347, SHLD1, PCED1B, TBC1D5, TPP2, PREPL, GSK3B, ARL8B, FBLN7, ELL, ZC3H4, PCLAF, YJEFN3, CCDC88A, PPP6R1, KRT6B, UACA, CBL, ADAMTS5, RAB1B, ATP11B, SUSD1, RASA4, S100A6, ITPKB

Column: pcbi.1010761.s009.xlsx-Endo_GEMs-V3806
Genes (29): ZNF517, LMO2, DDX39B, LDLRAP1, PIK3C3, MNT, PROSER1, CES2, GALNT1, HIF1AN, CHKB, HELZ, TBC1D24, RAP2C, TRMO, PCYT2, STK39, ZNF615, MED26, WDR73, KCNJ8, NT5C2, ELK3, ITM2C, EZH1, ZNF548, DHX38, EXD3, SMC1A

Column: pcbi.1010761.s009.xlsx-Endo_GEMs-V3807
Genes (26): MEF2A, SRCAP, TCHP, TACSTD2, ZDHHC20, SPARC, CCDC180, GHRL, BTBD7, SFRP4, NSUN5, ZBTB10, ZNF318, PTPN9, DNMT3A, APOBEC3C, BCL2A1, LAMB3, SLC36A4, PRR12, SAMD8, PHAF1, PHC1, ZNF317, PAXIP1, OTUD5

Column: pcbi.1010761.s009.xlsx-Endo_GEMs-V3808
Genes (21): BMP2K, CACNB1, CLN8, PRKACB, CD79A, SPATA6, CXXC5, ZNF524, ZNF136, CEPT1, KCTD21, EP300, SAMD9L, PELI1, ATOSB, AP3S2, ZNF687, TSHZ1, ABCA7, UBA7, ZBED4

Column: pcbi.1010761.s009.xlsx-Endo_GEMs-V3809
Genes (26): MPP1, ZKSCAN8, TNFRSF25, GPCPD1, MIIP, TUG1, KIAA2013, GALT, SMAD3, NAA30, NF1, AP2B1, E2F5, RALGAPA2, HDAC10, ARK2N, LMCD1, PRKACA, ZNF467, ANO9, SPATA33, ATR, GNG7, C3orf62, CCL2, SLMAP

Column: pcbi.1010761.s009.xlsx-Endo_GEMs-V3810
Genes (26): TGM2, KDM2A, ZNF566, PROSER3, BRD3, RNFT1, MAP3K5, CASP2, SELENOO, OLFML3, FOXJ2, DIRAS3, TMEM100, ADAMTS5, ZNF689, ZNF248, SUGCT, MIDEAS, KIN, ZNRF1, NFYA, HDAC7, HYPK, EXTL3, ZBTB49, ITCH

Column: pcbi.1010761.s009.xlsx-Endo_GEMs-V3811
Genes (26): IFIT5, ARHGEF9, APOL3, UVRAG, DISC1, MTHFSD, GALNT7, PLPP5, NMT2, SNTB1, VMO1, LDLRAP1, LRCH3, NFKB1, LIMS2, SETDB1, TNFRSF10A, CERK, EZH1, GTPBP2, STMN3, NLK, ANGEL2, TMEM116, ZNF668, KYAT1

Column: pcbi.1010761.s009.xlsx-Endo_GEMs-V3812
Genes (27): HAGHL, SNAPC1, MAN2A2, TNFSF8, MAPK11, SIK3, INAFM1, COL1A2, OXNAD1, KLHL12, KDM5C, TIGD1, TUBB4B, MGRN1, AKR1C3, PRRC2B, CHRNB1, PPP1R14B, MAP2K4, MYO1F, SERPINB2, INO80D, C17orf67, ESCO1, GRAMD4, ZNF92, ID4

Column: pcbi.1010761.s009.xlsx-Endo_GEMs-V3813
Genes (27): PDLIM5, MIEF1, ZNF384, NAA25, RCN3, NR2C1, INPP5K, MSI2, ZBTB1, RCOR3, TCFL5, CRTC1, KBTBD7, XPO7, IGFBP3, SELL, PIEZO2, MKLN1, SORD, SMKR1, PDE7A, MT2A, ELMO2, CADM1, H3C10, IL4I1, PIDD1

Column: pcbi.1010761.s009.xlsx-Endo_GEMs-V3814
Genes (24): ANGEL2, AGMAT, NOTCH4, CENPF, ZNF395, ANKS1B, AP5Z1, SESN3, LZTR1, SMKR1, FAM117B, LTN1, CALCOCO1, ZNF180, MCM9, FAM217B, SMPD1, MARCKS, TRMT1, TRIM13, TAB2, SKIC3, C1QC, ANKRD35

Column: pcbi.1010761.s009.xlsx-Endo_GEMs-V3815
Genes (27): RAB2B, ABCC10, NUP214, RPS6KA5, GALNT2, H3C10, CCDC180, ZNF839, CLDN3, CXCL10, PLCL2, KRT4, HMG20A, EVI5, MMP14, WWP2, ZBTB32, ZNF638, HIP1, PBX2, RCHY1, ACOX1, EFNA5, CCNK, TCF7, KIF3A, GPR132

Column: pcbi.1010761.s009.xlsx-Endo_GEMs-V3816
Genes (27): ZNF467, MLYCD, ZNF586, MSRB1, ARHGEF37, S1PR2, DIAPH2, COG8, ZNF394, SLFN11, ZNF468, MAPK11, UBR3, RFLNB, KLF5, TRIM25, PDPN, NPC2, VTI1A, LYPD2, SLC46A3, RARA, TRIOBP, CDKN2A, NAA40, PBXIP1, NSF

Column: pcbi.1010761.s009.xlsx-Endo_GEMs-V3817
Genes (23): RXRA, SPATA20, CDKN1C, PALMD, TET3, LTO1, TNFAIP6, ASPHD2, FICD, ADAM19, AKAP8, FBLN7, PELI1, KLRB1, MAP7D3, RBBP5, DIS3, KSR1, SFMBT2, XYLT2, SLC6A14, CAPS, SLC2A13

Column: pcbi.1010761.s009.xlsx-Endo_GEMs-V3818
Genes (25): ZZEF1, PHC2, GPX3, PIK3C2A, TMEM170B, ZNF561, ZNF654, AP4S1, CBX4, CD8A, TNNT3, HOXD9, DUOX1, INTS1, ACSL1, PLAC9, LYL1, PARP12, KCNMB3, HTRA1, ZNF282, ZFYVE28, ZFP14, PANK3, ABHD2

Column: pcbi.1010761.s009.xlsx-Endo_GEMs-V3819
Genes (29): CCL18, DUS2, EXOC6, SELP, ASGR2, IL6ST, PLAC9, ANKHD1, CHD1L, VTI1A, MCAM, TNK2, ZNF764, FRAT1, FABP4, ZNF770, SLC39A10, MFSD11, CLK2, CCDC14, KCTD18, CXXC5, MYADM, IQCB1, TMLHE, NOMO3, SAP30, LZTR1, NADK

Column: pcbi.1010761.s009.xlsx-Endo_GEMs-V3820
Genes (26): TSLIG3C, COG1, BICRAL, CLOCK, MIGA2, ASB7, SMNDC1, LRRC58, RAMP2, PDGFRA, STS, CTSL, STXBP2, RRP12, ABL2, FBXO21, IPCEF1, RUFY1, RALGAPB, FRZB, PRKAR2A, ARL5B, RBSN, HOOK3, KLF11, PLXND1

Column: pcbi.1010761.s009.xlsx-Endo_GEMs-V3821
Genes (24): GTF2IRD2, CTDSPL2, FCHSD2, IL13RA1, CRISPLD2, TRMT2B, DBF4, ZFYVE26, RDH10, CBLB, FAABTP, PRMT7, LHPP, LBH, AARSD1, LPCAT1, HCFC2, SPP1, ZSWIM6, RIN3, OSBPL11, CMKLR1, OBI1, PUS10

Column: pcbi.1010761.s009.xlsx-Endo_GEMs-V3822
Genes (23): C19orf47, ZNF551, PLCG2, HSPA1B, SNIP1, KLHL12, SYS1, SERINC2, GABPB2, BMI1, HACD4, CPM, GOLGA4, F2RL3, FBXL20, LAIR1, EBLN2, ENPP4, IL13RA1, COL12A1, PKHD1L1, ZCCHC8, SFI1

Column: pcbi.1010761.s009.xlsx-Endo_GEMs-V3823
Genes (27): SFN, SLC37A3, ATF2, TLR4, MPRIP, PPM1F, SOS1, HPS4, FOXJ2, IER3, CTSV, FHIT, CDKN2AIP, ANXA3, FSD1, HCAR2, GNPAT, TTC33, FHIP2B, ENO2, RIPK2, ABHD13, CRYAB, TBC1D14, QTGAL, DIPK2B, OGT

Column: pcbi.1010761.s009.xlsx-Endo_GEMs-V3824
Genes (28): CCL19, TOGARAM1, VAV3, PUS7L, ST3GAL1, TRAPPC2, MAP4K4, TMTC2, ACKR3, CCDC88B, PHF3, SLC25A36, ZNF230, ZNF792, SAMD4B, ACTR3B, CDADC1, CKB, SLC7A7, KLHL18, SNAPC1, PCMTD2, UMAD1, FYRD1, RAP1GAP2, ACAD8, TNFRSF4, SAT1

Column: pcbi.1010761.s009.xlsx-Endo_GEMs-V3825
Genes (27): ARHGAP27, SGK3, RGS14, PDGFB, ZSCAN9, RCOR1, SGPP1, FURIN, F5, FLT4, IL7R, JAG1, EDEM1, ATF7IP, ZC3H12A, SLX4, TTC22, FAXDC2, APOL3, AJM1, PRPF3, CLCN7, SAXO6, IP6K1, SLC4A7, DNAAF9, SH3BGRL2

Column: pcbi.1010761.s009.xlsx-Endo_GEMs-V3826
Genes (25): CLASRP, NOL10, CAVIN3, CMTR1, TDRD9, COL6A2, COX18, RAI14, ARL8B, USF1, SPRTN, PRKCE, PPIC, ASNSD1, TPD52, ABHD3, TNNT3, TPK1, RXRB, NDOR1, FBXO42, TCIM, ATP6V0A1, LRCOL1, FSAF1

Column: pcbi.1010761.s009.xlsx-Endo_GEMs-V3827
Genes (25): ZNF567, SGK3, ABHD14A, GSPT2, BATF3, GATAD2A, DCLRE1C, OTULIN, PYROXD1, CD34, STAG1, SPARCL1, NPIPB4, SPNS2, B4GALT1, ZNF350, CIITA, XYLT1, SELENOO, XYLT2, SDE2, ABRAXAS1, TRIM73, TIPE1, NPEPL1

Column: pcbi.1010761.s009.xlsx-Endo_GEMs-V3828
Genes (27): SERPINI1, RNF214, USP7, ZNF816, PDE9A, C5AR2, ASCC3, TET2, FBN1, ASF1A, GJA4, TNNC2, ARID2, ZNF430, SDC2, GPR82, BEST1, MIEF1, NADSYN1, CCDC184, PUM2, KLHL9, NOL10, RGPD5, KRABD5, PRR12, SNAPC4
